Paper: PMC10259508
Gene lists read by software from the paper's tables and supplementary files (Rummagene). Names were converted to human gene symbols, whatever the organism studied; row order is not kept.

Column: jciinsight-8-166698-s009.pdf-0-Genesymbol
Genes (12): HRC, INTS12, MDM2, MYCBP2, PHF7, PRPF19, RBX1, RNF133, RNF32, TRIM39, TRIM41, ZNF592

Column: jciinsight-8-166698-s009.pdf-1-PRICKLE1
Genes (15): BIRC3, CBL, CHD5, COP1, MARCHF8, MID2, MLLT6, PHF20L1, PHF21A, PRICKLE1, RNF152, RNF180, RSPRY1, TRIM6-TRIM34, ZMYND11

Column: jciinsight-8-166698-s009.pdf-2-BIRC3
Genes (16): BMI1, KDM5B, MIB2, PHF11, PHF20, RLIM, RNF114, RNF122, RNF123, RNF125, RNF185, RNF39, TRIM60, TRIM62, TRIM8, ZNRF3

Column: jciinsight-8-166698-s009.pdf-3-RNF12
Genes (14): BAHD1, JADE1, MEX3D, PDZRN3, PHF5A, PHF6, RFPL4B, RLIM, RNF135, TRIM42, TRIM63, TRIM67, TRIM75, ZNRF2

Column: jciinsight-8-166698-s009.pdf-4-BAHD1
Genes (16): ANKIB1, BAHD1, CBLL2, DTX4, JADE2, MARCHF4, MGRN1, OIT3, PCGF1, PHF21B, RNF5, RNF7, TRIM26, TRIM3, WDR24, WDSUB1

Column: jciinsight-8-166698-s009.pdf-5-BRCA1
Genes (14): BRCA1, DTX3L, HR, IRF2BP1, PCGF3, PHF13, PHF23, RNF150, RNF25, RNF38, RNF8, SH3RF2, TRIM15, ZFAND6

Column: jciinsight-8-166698-s009.pdf-6-DTX3L
Genes (17): CALCOCO2, CCL20, DTX3L, MARCHF2, MID1, MKRN3, NOAZFP, NSD3, PHF12, RNF141, RNF148, RUFY1, TNFAIP3, TRIM14, UBE4B, UBR2, VPS41

Column: jciinsight-8-166698-s009.pdf-7-UBR2
Genes (15): JADE3, NSD2, RC3H2, RFPL2, RNF103, RNF31, TOPORS, TRIM17, TRIM2, TRIM22, TRIM33, TRIM40, TRIML1, UBR2, ZNRF4

Column: jciinsight-8-166698-s009.pdf-8-RNF166
Genes (14): BARD1, CBLC, KMT2C, MARCHF6, PRICKLE3, RAD18, RCHY1, RNF112, RNF166, RNF168, RNF44, STUB1, TRIM43, TRIM52

Column: jciinsight-8-166698-s009.pdf-9-MLL3
Genes (16): BIRC7, BRPF3, CBLB, DPF1, LONRF1, LRSAM1, MEX3C, PJA1, RAPSN, RFFL, RNF139, RNF144A, RNF149, RNF6, TRIM37, TRIM55

Column: jciinsight-8-166698-s009.pdf-10-DPF1
Genes (12): AMFR, DPF1, DTX3, MAP3K1, MARCHF5, MTF2, PHF14, RNF20, RNF220, RNF40, SCEL, UBE4A

Column: jciinsight-8-166698-s009.pdf-11-RNF157
Genes (14): CHD4, CNOT4, DTX2, HLTF, MIB1, RFPL3, RNF157, RNF34, SHPRH, TRIM35, TRIM64, UHRF2, ZNF185, ZNF547

Column: jciinsight-8-166698-s009.pdf-12-MIB1
Genes (13): ARIH2, BRAP, LONRF2, PATZ1, PPIL2, RFWD3, RNF144B, RNF151, RNF167, TRIM56, TRIM73, VPS11, WDR59

Column: jciinsight-8-166698-s009.pdf-13-ARIH2
Genes (15): AIRE, ARIH2, ISL1, LMTK3, PCGF6, PDZRN4, PRKN, RNF215, TRAF3, TRIM24, TRIM31, TRIM4, TRIM69, UBR3, VPS18

Column: jciinsight-8-166698-s009.pdf-14-LOC390231
Genes (13): BAZ2B, BIRC2, LONRF3, PEX2, PRICKLE2, RNF130, RNF2, SH3RF3, TRAF5, TRAF6, TRIM25, TRIM71, TTC3

Column: jciinsight-8-166698-s009.pdf-15-DZIP3
Genes (15): CGRRF1, DZIP3, FSD1L, MSL2, PHF1, RAG1, RING1, RNF113B, RNF138, SH3RF1, TNFRSF25, TRAF4, TRIM23, TRIM51, UBR1

Column: jciinsight-8-166698-s009.pdf-16-TRIM23
Genes (15): ANAPC11, CXXC1, DPF3, MARCHF10, MARCHF9, MKRN2, NSD1, RC3H1, RNF10, RNF128, RNF41, RSF1, TRIM23, TRIM28, TRIM6

Column: jciinsight-8-166698-s009.pdf-17-LOC51136
Genes (11): KDM5D, LTN1, PHF3, RFPL1, RNF183, RNF216, SYTL3, TRIM46, TRIM72, ZFAND5, ZSWIM2

Column: jciinsight-8-166698-s009.pdf-18-PHF19
Genes (16): DTX1, KRTAP5-9, LMO7, PDC, PHF10, PHF19, RNF121, RNF13, RNF19B, RNF26, RNF4, SYTL4, TRIM32, TRIM45, TRIM49, VPS8

Column: jciinsight-8-166698-s009.pdf-19-LMO7
Genes (15): CHFR, MARCHF7, MEX3B, MNAT1, MUL1, OTUD7B, PCGF2, RNF14, RNF186, RNF217, RNF43, SIAH2, SYVN1, TRIM54, TRIM59

Column: jciinsight-8-166698-s009.pdf-20-RNF14
Genes (16): ARIH1, BFAR, BRPF1, CBLL1, LNX1, LPXN, NEURL1, RNF11, RNF126, RNF14, RNF169, RNF175, RNF19A, TRIM13, TRIM38, TRIM58

Column: jciinsight-8-166698-s009.pdf-21-LNX2
Genes (15): LNX2, MYLIP, PEX10, PHF2, PHF8, RNF146, RNF17, RNF170, RNF182, RNF24, TRAF7, TRIM11, TRIM5, UHRF1, ZNRF1

Column: jciinsight-8-166698-s009.pdf-22-DKFZP547C195
Genes (15): BAZ1B, DPF2, G2E3, KDM1B, KDM5C, MDM4, MEFV, PCGF5, PJA2, PML, RNF113A, TRIM21, TRIM50, TRIM65, UBOX5

Column: jciinsight-8-166698-s009.pdf-23-MEFV
Genes (15): MARCHF1, MEFV, MKRN1, MLLT10, NHLRC1, RBBP6, RNF111, RNF115, RNF207, RNF208, TRIM47, TRIM48, TRIM68, UNK, XIAP

Column: jciinsight-8-166698-s009.pdf-24-RNF207
Genes (8): ARK2C, EEA1, MARCHF3, RNF207, TRIM10, TRIM29, TRIM61, TRIM74

Column: jciinsight-8-166698-s009.pdf-27-Unnamed_0; jciinsight-8-166698-s009.pdf-27-Unnamed_1; jciinsight-8-166698-s009.pdf-27-Unnamed_2
Genes (5): CCNB1, CKS1B, FN1, SKP2, ZEB1
